Paper: PMC11754086 (part 2 of 4)
Gene lists read by software from the paper's tables and supplementary files (Rummagene). Names were converted to human gene symbols, whatever the organism studied; row order is not kept.

Column: mmc4.xlsx-Endothelial_Cell_SN_DEGs-Gene
Genes (1013): A2M A4GALT ABCA1 ABCA10 ABCA6 ABCA8 ABCA9 ABCB1 ABCC9 ABCG1 ABCG2 ABHD6 ABI3BP ABLIM1 ABLIM2 ABLIM3 ABR ACER3 ACSM3 ACSS3 ACTA2 ACTG2 ACTN4 ADAM15 ADAM19 ADAM33 ADAMTS12 ADAMTS2 ADAMTS5 ADAMTS9 ADAMTSL3 ADCY2 ADCY4 ADCY5 ADGRB3 ADGRD1 ADGRF5 ADGRG1 ADGRG6 ADGRL4 ADH1B ADH5 ADHFE1 ADIPOR2 ADIRF AEBP1 AFAP1 AFAP1L1 AFDN AFF3 AGTPBP1 AGTR1 AIF1L AKAP13 AKAP6 ALDH1A1 ALDH2 ANGEL1 ANGPT1 ANGPTL1 ANK2 ANK3 ANKRD29 ANKRD33B ANKS1B ANO2 ANTXR1 ANTXR2 ANXA3 AOX1 AP1S2 APCDD1 APOL3 APOLD1 APP AQP1 ARAP3 ARHGAP1 ARHGAP10 ARHGAP23 ARHGAP26 ARHGAP29 ARHGAP31 ARHGAP32 ARHGAP6 ARHGEF10 ARHGEF10L ARHGEF15 ARHGEF26 ARHGEF28 ARHGEF3 ARID5A ARMC9 ARPC1B ARRDC2 ASAP1 ASRGL1 ASS1 ATF7IP2 ATP2A2 ATP8A1 AXL AZI2 B2M B3GALNT2 B4GALT5 BACE2 BACH2 BAG2 BAIAP2 BAIAP2L1 BCAR1 BCAT1 BCL2 BCL2L1 BCL3 BCL6 BCR BHLHE40 BICC1 BIN3 BMP5 BMP6 BMPR1A BMPR2 BMX BNC2 BNIP3L BOC BTBD8 BTNL9 C1QTNF1 C1QTNF7 C1R C1S C3 CAB39L CACNA1C CACNB2 CADPS2 CALCRL CALD1 CARD8 CASKIN2 CASP10 CASP4 CATSPERB CAVIN2 CBLB CC2D2A CCDC138 CCDC3 CCDC68 CCDC85A CCDC88C CCL14 CCM2L CCNY CCSER1 CD109 CD2AP CD34 CD36 CD58 CD59 CD74 CD9 CD93 CDC42EP3 CDC42EP4 CDH13 CDH23 CDH5 CDK17 CDKN1A CEACAM1 CELF2 CEMIP2 CEP112 CEP126 CERK CFD CFH CFI CHD7 CHN1 CHPT1 CHRM2 CHST11 CHSY1 CILP CKB CLDN5 CLEC14A CLEC1A CLIC5 CLIP4 CLMP CLN8 CMIP CMTM8 CMYA5 CNN1 CNTN1 CNTN3 CNTN4 CNTNAP3 CNTNAP3B COL12A1 COL14A1 COL15A1 COL16A1 COL1A1 COL1A2 COL21A1 COL24A1 COL3A1 COL4A3 COL4A4 COL4A5 COL4A6 COL5A1 COL5A2 COL6A1 COL6A2 COL6A3 COLEC12 CPD CPNE8 CPT1A CRIM1 CRIP2 CRISPLD2 CRK CSRNP1 CSRNP3 CSRP1 CTNNBIP1 CTTNBP2NL CUTC CXCL12 CYBRD1 CYP7B1 CYRIA CYTH1 CYYR1 DACH1 DCLK1 DCN DDR2 DDX60 DENND2A DENND3 DES DGKE DGKZ DIPK1B DIPK2B DISC1 DLG5 DMD DNAJC18 DNM3 DOC2B DOCK4 DOCK6 DOCK9 DOK6 DSE DTNA DTNBP1 DUSP6 DYNC1I1 DYNC2H1 DYSF DZIP1 EBF3 ECHDC2 ECSCR EEPD1 EFNA5 EFNB2 EGFL7 EGFR EGLN1 EGLN3 EHD4 ELF4 ELK3 ELL2 ELMO1 ELOVL5 EMCN EMILIN1 EML1 EMP1 ENDOD1 ENG ENOX1 EPAS1 EPB41L4A EPHA3 EPHA4 EPHA6 EPHA7 EPHB1 EPHB4 EPS8 ERF ERG ERO1A ERRFI1 ESAM ESR1 ESR2 ETS1 ETS2 EVC EVC2 EYA1 F3 F8 FABP4 FABP5 FAM110B FAM13A FAM13C FAM171A1 FAM241A FAR2 FAT3 FBLN1 FBLN5 FBXO17 FBXO32 FCHSD2 FGD4 FGD5 FGF12 FGF7 FGFR2 FHL1 FHOD3 FIGN FILIP1 FKBP1A FLI1 FLT1 FMNL3 FMO2 FNBP1L FOXC1 FOXF1 FOXP2 FREM1 FRMD3 FRMD4A FRMD4B FRMD6 FRYL FSTL1 FZD4 GABPB2 GALNT17 GALNT18 GARRE1 GAS1 GAS7 GATA2 GATA6 GCNT2 GFOD1 GFOD2 GFRA1 GIMAP5 GIMAP7 GIMAP8 GIPC2 GLI3 GLP2R GMDS GNA14 GNAI2 GNG11 GPC6 GPD1L GPIHBP1 GPM6A GPX3 GRB10 GRIP1 GTF2IRD2 GTF2IRD2B GUK1 GXYLT2 HACE1 HBP1 HDAC1 HDGFL3 HECW2 HEG1 HES1 HIBADH HIP1R HIPK3 HLA-B HLA-C HLA-DPB1 HLA-DRA HLA-DRB1 HLA-E HLA-F HMBOX1 HMCN1 HNMT HOXB3 HOXD3 HPCAL1 HPGD HPSE2 HSPG2 HYAL1 HYAL2 ICA1 ICA1L ICAM1 ICAM2 ID1 IER2 IFI27 IFITM2 IFNAR2 IFNGR1 IFT81 IGF1 IGFBP4 IGFBP5 IGFBP6 IKBKB IL13RA1 IL15 IL16 IL1R1 IL1RAPL1 IL4R INF2 INPP1 INPP5D IPPK IRAG1 IRS1 IRS2 ITGA6 ITGA8 ITGA9 ITGB4 ITGB8 ITPR1 ITPRIP IVNS1ABP JAM2 JAZF1 JCAD JPH2 KALRN KANK1 KANK2 KANK3 KATNAL1 KAZN KCNC4 KCNMA1 KCNQ5 KCTD12 KDR KIAA1217 KIAA1671 KIF1C KLF10 KLF15 KLF2 KLF3 KLF4 KLHL2 KLHL24 KLHL3 KSR1 LAMA2 LAMA5 LAMB1 LAMC1 LAP3 LDB2 LDLRAD3 LDLRAD4 LEPR LIFR LIMCH1 LIMS2 LIN7A LIPE LMBR1 LMO3 LMOD1 LNPK LNX1 LOXL2 LPAR1 LPAR6 LRCH1 LRFN5 LRMDA LRP1 LRP5 LRRC1 LRRC32 LRRC8C LRRK2 LSAMP LTBP4 LUZP1 MAGED1 MAGI1 MAMDC2 MAML2 MAP1B MAP2 MAP3K1 MAP3K11 MAP3K20 MAP3K5 MAP3K6 MAPK10 MATN2 MCF2L MCTP1 ME1 MECOM MEF2A MEF2C MEIS1 MEOX1 MEOX2 MET MFGE8 MFSD6 MGAT4A MGLL MGST1 MGST2 MIDN MIER2 MITF MLKL MLXIP MMP2 MMRN2 MOB3B MOV10 MPZL2 MRTFB MSN MSR1 MSRA MTMR10 MTSS1 MUSK MYCT1 MYH11 MYH9 MYL9 MYLK MYO10 MYO18A MYO1C MYO5A MYO5C MYOC MYOCD MYOM1 MYRIP NAB1 NADK2 NCAM1 NCKAP1L NCOA3 NDRG1 NDST1 NECTIN2 NEDD9 NEGR1 NEO1 NEURL1B NEXN NFASC NFATC2 NHERF2 NHS NIBAN1 NIBAN2 NID1 NLGN1 NLK NLRC5 NOS1AP NOSTRIN NOTCH1 NOTCH2 NOTCH4 NOVA1 NOVA2 NPDC1 NR2F1 NR4A1 NR5A2 NRP1 NT5DC3 NTN4 NTNG1 NUAK1 NUCB2 NUDCD1 NUPR1 OPA3 OSBPL9 OSMR P2RX1 PAK1 PALD1 PALLD PALM2AKAP2 PALMD PAMR1 PARD3 PARM1 PARP12 PARP14 PARP9 PBX3 PCDH1 PCDH17 PCDH7 PCDH9 PCED1B PCNX2 PCOLCE2 PCP4 PDE10A PDE1A PDE1C PDE2A PDE3A PDE3B PDE4D PDE5A PDGFB PDGFC PDGFRA PDGFRB PDIA5 PDK4 PDPN PDZRN3 PDZRN4 PEAR1 PECAM1 PELI1 PHACTR1 PHLDB2 PICALM PID1 PIK3C2A PIK3C2B PIK3R1 PIK3R3 PITPNC1 PKN3 PKP4 PLAAT3 PLAGL1 PLAT PLCL1 PLCXD3 PLEKHA5 PLEKHA7 PLEKHG1 PLEKHH2 PLEKHO1 PLSCR1 PLVAP PLXNA2 PLXND1 PML PNPLA7 PODN PODXL POSTN PPARG PPFIA2 PPM1F PPM1K PPM1L PPP1R12B PPP1R13B PPP1R13L PPP1R16B PRAG1 PRCP PRDM6 PRELP PREX1 PRICKLE2 PRKACB PRKAR1B PRKAR2B PRKCA PRKCH PRKD2 PRKX PROS1 PRR16 PRRG1 PRTG PRUNE2 PRXL2A PTGFR PTGS1 PTK2B PTPN13 PTPN14 PTPRB PTPRD PTPRE PTPRM PTPRS PXN PYGB RAB31 RAD52 RALGAPA2 RAMP1 RAMP3 RAPGEF1 RAPGEF2 RAPGEF3 RAPGEF4 RAPGEF5 RAPH1 RARRES1 RASA4 RASA4B RASAL2 RASGRF2 RASGRP3 RASIP1 RASSF1 RASSF4 RBFOX3 RBMS2 RBP7 RBPMS RBPMS2 RCAN2 RDX REEP1 RERG REXO2 RFC3 RGCC RGS2 RGS3 RHOBTB3 RHOC RHOQ RIMKLB RIOK3 RIPOR3 RNASE1 RNF125 RNF144B RNF150 RNF220 ROBO4 ROR1 ROR2 RORA RPGR RPH3AL RUNDC3B RYR2 RYR3 S1PR1 SAMD12 SAMHD1 SBNO2 SCARA5 SCARF1 SCN7A SDC2 SDK1 SEC14L1 SEMA3A SEMA3C SEMA3E SEMA3F SEMA6B SEPTIN11 SERPINA3 SERPINF1 SERPING1 SETBP1 SGCD SGCE SGCZ SGIP1 SGK1 SH2B3 SH2D3C SH3BGRL2 SH3BP2 SH3BP4 SH3GL1 SH3PXD2B SH3RF3 SHANK3 SHB SHE SHROOM4 SLC12A7 SLC19A2 SLC1A1 SLC20A1 SLC22A3 SLC24A3 SLC25A29 SLC2A13 SLC2A3 SLC44A2 SLC49A4 SLC66A2 SLC7A8 SLC8A1 SLC9A9 SLCO2A1 SLCO3A1 SLCO4A1 SLIT2 SLIT3 SMAD3 SMAD6 SMAD7 SMIM14 SMOC2 SNCAIP SNRK SNTG2 SOBP SOCS3 SORCS1 SORCS2 SOX18 SOX5 SP100 SP140L SPAAR SPATA13 SPATA6 SPATA6L SPC25 SPECC1 SPEG SPNS2 SPOCK1 SPON1 SPON2 SPRY1 SPTLC2 SRC SRGAP2 SRGN SRPX2 ST3GAL5 ST6GAL1 ST6GALNAC3 ST8SIA1 ST8SIA6 STAMBPL1 STARD8 STEAP2 STK10 STK24 STOM STOX2 STRBP STXBP5L SULF2 SUSD6 SVEP1 SVIL SWAP70 SYBU SYN3 SYNE1 SYNE2 SYNM SYNPO SYNPO2 SYT1 TACC1 TACR1 TAMALIN TANC1 TAOK2 TBC1D2B TBC1D8 TC2N TCEAL4 TDRD10 TEAD3 TEAD4 TEK TENT5A TGM2 THBD THSD1 TIAM1 TIE1 TIMP3 TINAGL1 TJP1 TLL1 TLN2 TLR4 TM4SF1 TM4SF18 TMCC3 TMEM108 TMEM131L TMEM132C TMEM184B TMEM204 TMEM255B TMEM44 TMEM87B TMEM88 TMOD3 TMTC1 TNFAIP1 TNFRSF10A TNFRSF10B TNFRSF10D TNFRSF19 TNFRSF1B TNFSF10 TNIK TOX2 TPD52 TPD52L1 TPM2 TPM3 TPO TPRG1 TPST2 TRERF1 TRIM25 TRPS1 TSC22D3 TSPAN14 TSPAN18 TSPAN7 TTLL7 TTYH3 TUB TWIST2 TXNRD1 UACA UBE2J1 UCK2 UGCG UNC13B UNC5C USHBP1 UST VAMP5 VAV3 VIT VOPP1 VPS37B VSIR VSTM4 VWF WARS1 WASF1 WDFY2 WNK1 WNT2B WWTR1 XAF1 XPR1 XYLT1 YES1 ZBTB46 ZCCHC2 ZEB2 ZFAND5 ZFHX3 ZFHX4 ZFYVE28 ZNF160 ZNF331 ZNF366 ZNF385D ZNF423

Column: mmc4.xlsx-Arterial_Cell_SN_DEGs-Gene
Genes (665): AAK1 AASS ABCA10 ABCA6 ABCA8 ABCA9 ABCB1 ABCG1 ABLIM1 ABLIM3 ABR ACSS3 ADAM15 ADAMTS1 ADAMTS2 ADAMTS5 ADAMTS6 ADCY2 ADCY4 ADD3 ADGRD1 ADGRF5 ADGRG1 ADGRL2 ADGRL4 ADH1B ADIPOR2 AEBP1 AFAP1L2 AFF3 AGTPBP1 AIF1L AKAP12 AKR1C3 ALS2CL ANGPT1 ANGPTL1 ANKRD29 ANO2 ANTXR1 ANTXR2 ANXA3 AOAH AOX1 APCDD1 APOL3 ARAP2 ARAP3 ARHGAP10 ARHGAP17 ARHGAP23 ARHGAP24 ARHGAP26 ARHGAP29 ARHGAP31 ARHGAP4 ARHGAP6 ARHGEF15 ARHGEF2 ARHGEF28 ARID5A ARL15 ARL6IP1 ARPC1B ASRGL1 ASS1 ATP13A3 ATP1A1 ATP2A3 ATP8A1 ATP8B1 AXL B2M BACE2 BCAM BCAT1 BCL2L1 BCL6 BCR BGN BHLHE40 BICC1 BIN3 BMP5 BMP6 BMPR2 BMX BOC BST2 BTNL9 C1QTNF7 C1R C1S C1orf21 C3 C7 CAB39L CAPZA2 CASKIN2 CASP10 CASP4 CAV1 CAVIN1 CAVIN2 CBLB CC2D2B CCDC3 CCDC85A CCDC85B CCDC88C CCM2L CCN2 CCSER1 CD34 CD55 CD58 CD59 CD74 CD9 CD93 CDC42EP3 CDH11 CDH13 CDH5 CDIP1 CDK17 CDKN1A CEBPD CELF2 CFAP54 CFD CFI CGNL1 CHSY1 CILP CLDN5 CLEC14A CLEC1A CLIC5 CLMP CMIP CMTM8 CNOT6L CNTN4 CNTNAP3 CNTNAP3B COBLL1 COL12A1 COL14A1 COL1A1 COL1A2 COL3A1 COL4A3 COL4A4 COL5A1 COL5A2 COL6A3 COL8A1 COLEC12 COX17 CP CPNE8 CPXM2 CRIM1 CRIP2 CRISPLD2 CSRNP1 CTTNBP2 CTTNBP2NL CXCL2 CYP26B1 CYYR1 DAB2IP DACH1 DCLK1 DCN DDR2 DDX60 DDX60L DENND2A DENND3 DEPP1 DGKA DIPK1B DIPK2B DISC1 DLC1 DLL4 DNAJC18 DOCK4 DOCK6 DOCK9 DOK6 DSE DUSP1 DUSP5 DUSP6 EBF1 ECSCR EFNB2 EGFL7 EGFL8 EGR1 EHD4 ELF4 ELK3 ELMO1 ELOVL5 EMCN EMP1 ENPP2 ENTPD1 ENTREP2 EPAS1 EPHA4 ERBB4 ERG ERO1A ERRFI1 ESAM ESR1 ETS1 EVC2 EXOC6 F11R F8 FAM107A FAM107B FAM110B FAM241A FBLIM1 FBLN1 FCHSD2 FES FEZ2 FGD5 FGF7 FIGN FKBP1A FLI1 FLRT2 FLT1 FMNL3 FNBP1L FNIP2 FOXC1 FREM1 FRMD4B GABARAPL2 GALNT18 GARRE1 GATA2 GCH1 GCNT2 GFOD1 GFRA1 GHR GIMAP5 GIMAP7 GIMAP8 GIPC2 GIT1 GJA5 GLI3 GMDS GNAI2 GPC6 GRB14 GUCY1A1 HDGFL3 HEG1 HERPUD1 HES1 HES4 HEY1 HIP1R HLA-B HLA-C HLA-E HMCN1 HMCN2 HMOX2 HOMER2 HOXB3 HOXD3 HPCAL1 HSD17B12 HSPA12B HTR4 HYAL2 ICA1 ICAM2 ID1 IDI1 IER2 IFI27 IFI44 IFI44L IFNAR2 IFNGR1 IGF1 IGFBP3 IGFBP5 IL16 INPP1 INPP5D IRS1 IRS2 ITGA3 ITGA6 ITGB4 ITGB8 ITPR2 ITPRID2 ITPRIP JAG1 JAG2 JAM2 JCAD JUNB KANK3 KAZN KBTBD2 KCTD12 KIAA1217 KIAA1549 KIAA1671 KIF13B KLF2 KLF4 KSR1 LAMA2 LAMA5 LAP3 LCP2 LDB2 LDLR LDLRAD4 LEPROTL1 LIMCH1 LIMK2 LMO2 LMO3 LMTK1 LOXL2 LPAR1 LPCAT2 LRFN5 LRIG1 LRMDA LRP1 LRRC32 LRRC8C LSAMP LTC4S LY75 MAFF MAFK MAGI1 MAMDC2 MAML2 MAN1A1 MAP2 MAP3K1 MAP3K11 MAP3K5 MAPK10 MAST4 MATN2 MCF2L MCL1 MCTP1 MECOM MEF2C MEIS1 MET METRNL MFGE8 MGAT4A MGST1 MIDN MITF MMP2 MMP28 MMRN2 MPPED2 MPZL2 MSN MSR1 MTSS1 MX1 MYCT1 MYEF2 MYH9 MYO1C MYO1E MYO5C MYO9B MYRIP NASP NDRG1 NEBL NEDD9 NEGR1 NEO1 NES NFASC NHERF2 NID1 NID2 NINJ2 NKAIN2 NOL4L NOS1AP NOTCH1 NOTCH4 NOVA1 NOVA2 NPDC1 NR2F1 NR4A1 NR4A2 NR4A3 NUAK1 OSBPL3 OSBPL9 PALMD PAMR1 PARD3 PARD3B PARP12 PARP9 PARVB PBX3 PCDH11X PCDH11Y PCGF2 PCOLCE2 PDE1A PDE3A PDGFD PDGFRA PDGFRB PDK4 PDPN PEAR1 PECAM1 PELI1 PID1 PIK3C2B PIK3R1 PIK3R3 PKN3 PLCB4 PLEKHA5 PLEKHG1 PLLP PLPP1 PLPP3 PLS3 PLXNA2 PLXND1 PMEPA1 PMP22 PODN PODXL POLB POMP PPARG PPM1D PPP1R16B PRDM16 PRELP PREX1 PRKAR2B PRKCH PRKG1 PRKX PRR16 PRXL2A PTMA PTPN14 PTPRB PTPRD PTPRJ PTPRM PTPRS QSOX1 RAB8B RAI2 RALB RALGAPA2 RAMP2 RAPGEF1 RAPGEF2 RAPGEF3 RAPGEF5 RASGRF2 RASIP1 RGS3 RHOBTB3 RHOC RILPL2 RIMKLB RIPOR2 RIPOR3 RNASE1 RNF125 RNF144B RNF220 RORA RPGR S1PR1 SAMD12 SAMHD1 SCARA5 SCN7A SDC2 SEC14L1 SEL1L3 SELENON SELENOW SEMA3E SEMA3F SEMA3G SEMA6B SERPINA3 SERPINB9 SERPINE1 SERPINE2 SERPINF1 SERPING1 SGCD SGCZ SGIP1 SH2B3 SH2D3C SH3BP2 SH3BP4 SH3PXD2A SH3RF2 SHANK3 SHE SHROOM1 SHROOM4 SIDT1 SKAP1 SKIL SLC19A2 SLC20A1 SLC25A29 SLC26A5 SLC2A13 SLC35G2 SLC37A1 SLC44A2 SLC45A4 SLC4A4 SLC7A8 SLC9A9 SLCO2A1 SLCO4A1 SLIT2 SLIT3 SMAD6 SMAD7 SNCAIP SNRK SNTG2 SOBP SORCS1 SOX18 SPATA13 SPATA6 SPECC1 SPTAN1 SRGN SSBP3 ST6GAL1 ST6GALNAC3 ST8SIA6 STARD3 STK10 STK38L STOM SULF1 SULF2 SVEP1 SWAP70 SYN3 SYNE2 SYNJ2 SYNPO SYT1 SYT11 SYTL4 TACC1 TACR1 TAGLN2 TAMALIN TANC1 TANC2 TAOK2 TARBP1 TBC1D8 TDRD10 TEK TEX2 TFPI TGFBR3 TGM2 THSD7A TIE1 TIMP3 TINAGL1 TJP1 TM4SF1 TM6SF1 TMC7 TMCC3 TMEM132C TMEM184B TMEM44 TMEM87B TMSB10 TMTC1 TNFRSF10A TNFRSF10B TNFRSF10D TNFRSF1B TNFSF10 TOX TP53I11 TPD52 TPST2 TRAK1 TRPM4 TSPAN14 TSPAN2 TSPAN7 TSPO TTYH3 TWIST2 UBE2J1 UNC5C USHBP1 UST VEGFC VIT VOPP1 VPS37B VWF WARS1 WIPF3 WNK1 WNT2B XAF1 XKR6 YBX3 ZBTB46 ZC3HAV1 ZEB2 ZFHX3 ZFP36 ZFYVE28

Column: mmc4.xlsx-Lymphatic_Cell_SN_DEGs-Gene
Genes (1171): A2M A4GALT AASS ABCA1 ABCA10 ABCA6 ABCA8 ABCA9 ABCC4 ABCC9 ABCG1 ABHD17B ABLIM2 ABLIM3 ABO ACKR5 ACLY ACSS3 ACTA2 ACTC1 ACTG2 ADAM10 ADAM19 ADAM22 ADAM33 ADAMTS1 ADAMTS2 ADAMTS5 ADAMTS9 ADARB1 ADCY2 ADCY4 ADCY5 ADGRB3 ADGRD1 ADGRF5 ADGRG3 ADH1B ADH5 AEBP1 AFAP1L1 AFDN AFF3 AGAP3 AGBL4 AGFG2 AGL AGPAT3 AGPAT4 AGTR1 AK9 AKAP13 AKAP6 ALDH1A1 ALDH1L1 ALDH6A1 ALDH7A1 ALPK1 ALS2CL ANGPT1 ANGPT2 ANGPTL1 ANKDD1A ANKDD1B ANKH ANKRD33B ANKRD44 ANKRD6 ANKS1A ANKS1B ANO10 ANO2 ANTXR1 ANXA2 ANXA6 AOAH AOX1 AP2A2 APBA2 APCDD1 APOLD1 APP AR ARAP3 ARHGAP10 ARHGAP17 ARHGAP23 ARHGAP24 ARHGAP26 ARHGAP27 ARHGAP28 ARHGAP29 ARHGAP31 ARHGAP6 ARHGAP8 ARHGEF10L ARHGEF26 ARK2C ARL4A ARL6IP1 ARMC9 ARRB1 ART4 ASAP1 ASAP3 ATL2 ATP11A ATXN1 AXL AZIN2 B3GALNT2 BAALC BACE2 BACH2 BAG2 BAIAP2 BCAP31 BCAR1 BCAT1 BCL2 BCL2L1 BCL6 BCL7C BCR BICC1 BID BLTP3A BMAL1 BMP2K BMP5 BMPR1A BMX BNC2 BOC C17orf67 C1QTNF7 C1R C1S C3 C6orf141 C7 C9orf85 CAB39L CABLES1 CACHD1 CACNA1C CACNA2D1 CACNB2 CALCRL CALD1 CAMK1D CAMKK2 CAPS2 CARD10 CARD8 CARMIL1 CASP10 CASP4 CATSPERB CAVIN2 CBFA2T3 CBLB CC2D2A CCDC102B CCDC138 CCDC141 CCDC149 CCDC171 CCDC88A CCL21 CCM2 CCM2L CD36 CD44 CD47 CD58 CD59 CD82 CD9 CDC25B CDC37L1 CDC42EP5 CDC42SE2 CDCP2 CDH11 CDH13 CDH5 CDIN1 CDK14 CEBPB CELF2 CELSR1 CEMIP2 CENPP CEP112 CEP68 CERT1 CFAP54 CFD CFH CFI CGNL1 CHD7 CHPT1 CHRDL1 CHRM2 CHRM3 CHST12 CHST15 CILP CKB CLDN5 CLIC2 CLIC4 CLIP1 CLIP2 CLIP4 CLMP CMIP CMTM7 CMYA5 CNKSR3 CNN1 CNN3 CNTN1 CNTN3 CNTNAP3 CNTNAP3B COL12A1 COL14A1 COL16A1 COL19A1 COL1A1 COL1A2 COL21A1 COL24A1 COL3A1 COL4A3 COL4A4 COL4A6 COL5A1 COL5A2 COL6A1 COL6A2 COL6A3 COL8A1 COLEC12 CPED1 CPNE5 CPNE8 CREB5 CRIP2 CRISPLD2 CRYBG3 CSGALNACT1 CSRP1 CTDSPL CTPS1 CTSH CTSZ CXXC5 CYB5R5 CYBRD1 CYP7B1 DAPK1 DBN1 DCLK1 DCN DCP1B DDHD1 DDR2 DDX60 DDX60L DELE1 DENND2A DENND2C DEPTOR DES DGKD DHRS3 DIPK1A DIPK2B DISC1 DIXDC1 DKK3 DLC1 DLG1 DLG5 DLGAP2 DLL4 DLST DMD DMTN DNAJC18 DOC2B DOCK11 DOCK5 DOCK6 DOCK8 DOCK9 DOK6 DPEP2 DPP9 DPT DSCAML1 DSE DSP DSTN DTNA DTX1 DTX4 DUS2 DUSP22 DYSF DZIP1 DZIP3 ECSCR EDEM2 EEIG1 EFCAB13 EFCC1 EFNA1 EFNA5 EFNB2 EGFL7 EGFR EHBP1L1 EHD1 EHD2 EIF4EBP2 ELAPOR2 ELK3 ELK4 ELL2 ELMO1 EMCN EMID1 EMILIN1 EML1 ENAH ENDOD1 ENOX1 ENPP3 ENTREP1 EPB41L1 EPB41L2 EPB41L4A EPB41L5 EPHA3 EPHA6 EPHA7 EPHB4 EPS8 ERG ERICH1 ESR1 ETS1 EVC EXOC6 F11R F2RL3 F3 F8 FAM107B FAM114A1 FAM117B FAM13A FAM171A1 FAM174B FAM227B FAM241A FAM3C FAM43A FAR2 FARP1 FAT3 FBLN1 FBLN2 FBLN5 FBXO32 FCGRT FDPS FERMT2 FGD4 FGD5 FGF7 FGFR2 FGL2 FHIP1A FHL1 FHOD3 FIGN FILIP1L FKBP5 FLI1 FLNA FLT4 FMNL3 FN1 FNBP1 FNBP1L FOSL2 FOXF1 FREM1 FRMD4A FRMD4B FRMD8 FSCN1 FSTL1 FXYD6 FZD6 GAB3 GABPB1 GABRE GALNT1 GALNT15 GALNT17 GALNT18 GAREM1 GARRE1 GAS1 GATA6 GATAD2A GBP2 GCNT2 GDAP1 GFOD2 GFRA1 GFUS GGT5 GHR GIMAP5 GIMAP8 GIPC2 GIT1 GJC1 GJC2 GLI3 GLP2R GLS GLUL GMFG GNAI2 GNAS GNG11 GPC6 GPD1L GPM6A GPRC5B GPX3 GRAP GRAPL GRIN2B GSN GTF2IRD1 GUCY1A1 GUK1 GULP1 GUSB GXYLT2 GYPC HDAC9 HECW2 HES1 HIBADH HID1 HIP1 HIVEP3 HLA-E HLF HMBOX1 HMCN1 HNMT HOMER3 HOXB3 HOXD3 HPCAL1 HPSE2 HSD17B11 HSPA12B HSPB8 HYAL1 HYAL2 HYCC1 ICA1 ICA1L ID3 IGFBP5 IGFBP6 IKBKB IL16 IL1RAPL1 IL4R IL7 IMPA2 INO80C INPP4B INPP5D INSR IPCEF1 IQCK IQSEC1 IRAG1 IRAK2 IRS1 IRS2 ITGA6 ITGA8 ITGA9 ITGB3 ITGB4 ITGB5 ITGB8 ITIH5 ITPR1 ITPR2 JADE1 JAK2 JAM3 JPH2 JUP KALRN KANK1 KANK3 KAT2B KAZN KBTBD11 KCNB1 KCNMA1 KCNQ5 KCNT2 KCTD12 KDR KHDRBS3 KIAA1671 KIF1C KIF26B KIF3C KITLG KIZ KLF15 KLF2 KLF4 KLF6 KLF9 KLHL13 KLHL14 KLHL2 KLHL3 KLHL4 KLHL42 L3MBTL4 LAMA2 LAMA4 LAMB1 LAPTM5 LAYN LDB2 LDLRAD4 LGMN LHFPL2 LIMA1 LIMCH1 LIMD1 LIMK2 LIMS2 LIN7A LMBR1 LMO2 LMO3 LMO4 LMOD1 LOX LPAR1 LPP LRATD1 LRCOL1 LRFN5 LRMDA LRP1 LRP5 LRRC1 LRRC8C LRRFIP1 LSAMP LUZP1 LYN LYVE1 MAF MAGI1 MAGI2 MAMDC2 MAP3K1 MAP3K20 MAP3K5 MAP4K2 MAPK10 MAST2 MATN2 MCAM MCC MCF2L MCTP1 MDFIC ME1 MEF2C MEGF6 MEIS1 MEIS2 MFGE8 MGAT5 MGP MGST1 MGST2 MICAL2 MID2 MINDY2 MLLT3 MMP2 MMRN1 MPP7 MPZL1 MRC1 MSI2 MSR1 MTHFR MTSS1 MUSK MVB12B MXI1 MYCT1 MYH10 MYH11 MYL9 MYLK MYO18A MYO5C MYOC MYOCD MYOF MYOM1 NAALADL2 NAB1 NADK2 NAIP NALCN NARF NAV2 NAV3 NBEA NBL1 NCALD NCAM1 NCKAP1L NECTIN2 NEGR1 NEXN NFASC NFAT5 NFATC1 NFATC2 NFIL3 NFKBIZ NHERF2 NHS NHSL1 NHSL3 NIBAN1 NKTR NLGN1 NLRC5 NLRP1 NNMT NOD1 NOL4L NOTCH1 NOTCH2 NOVA1 NOVA2 NPR1 NR1H3 NR2F2 NR6A1 NRG3 NRP1 NT5DC3 NTAN1 NTN1 NTNG1 NUDT4 NUDT5 NXN OAF OBSCN OSBP OSBP2 OSBPL5 P2RX1 P3H2 PACSIN2 PAK1 PALD1 PALLD PALM PALM2AKAP2 PAMR1 PAPLN PARD6G PARM1 PARP12 PATL1 PBX1 PBX3 PCDH12 PCDH7 PCDH9 PCLO PCNX2 PCOLCE2 PCP4 PCSK5 PCSK6 PDE1A PDE1C PDE2A PDE3A PDE3B PDE4B PDE5A PDGFRA PDGFRB PDIA5 PDK4 PDLIM3 PDLIM5 PDZD2 PDZRN3 PDZRN4 PEAR1 PECAM1 PELI1 PELI2 PEPD PES1 PGAP1 PHLDB1 PHLDB3 PID1 PIEZO1 PIEZO2 PIK3C2B PIK3C2G PIK3R1 PITPNM2 PKD1L3 PKD2 PKHD1L1 PKN3 PLA2G4A PLA2G4C PLAGL1 PLCB1 PLCE1 PLCG1 PLCL1 PLCL2 PLD1 PLEKHA2 PLEKHA5 PLEKHA7 PLEKHG1 PLEKHG3 PLEKHH2 PLEKHO1 PLEKHO2 PLIN5 PLPP1 PLPP3 PLSCR4 PLXND1 PML PNPLA7 PODN POF1B POLB PPARG PPFIA2 PPFIBP1 PPM1F PPM1K PPM1L PPP1CB PPP1R12B PPP1R13B PPP1R13L PPP1R16B PPP1R2 PPP1R9A PRDM6 PRELP PRICKLE2 PRICKLE4 PRKAA2 PRKACB PRKAR1B PRKAR2B PRKCA PRKCH PRKCZ PRKD1 PRKD2 PRKG1 PROCR PROX1 PRPSAP1 PRR16 PRR5 PRR5L PRRG1 PRXL2A PSD3 PTCH1 PTEN PTGFR PTGIS PTGR1 PTGS1 PTPN13 PTPN14 PTPN3 PTPRB PTPRD PTPRE PTPRG PTPRN2 PTPRS PUDP PXN PYGB QTMAN RAB11FIP1 RAB11FIP5 RAB43 RAB6B RAI14 RALGAPA2 RALGDS RAMP1 RAPGEF4 RAPGEF5 RARB RARRES1 RASAL2 RASGRP3 RASIP1 RASSF9 RBFOX3 RBMS2 RBPMS RBPMS2 RCAN2 RCSD1 RDH13 REEP3 REL RELN REPS2 RERG RGS12 RGS2 RGS3 RHEB RHOB RHOBTB3 RHOJ RHOQ RHPN2 RIN3 RIPOR1 RIPOR3 RNF144A RNF150 RNF217 RNF220 ROBO1 ROBO3 ROBO4 ROR1 ROR2 RORA RPGR RPH3AL RPS6KA2 RPS6KA5 RUSC2 RYR2 RYR3 S100A10 S1PR1 SAMHD1 SASH1 SCARA5 SCARF1 SCN3A SCN3B SCN7A SCN9A SCNN1B SDC2 SDC3 SDK1 SEC14L2 SEC24D SELENOM SELENON SELENOW SEMA3A SEMA3C SEMA3D SEMA3E SEMA4C SEMA6A SEPTIN11 SEPTIN6 SEPTIN9 SERINC5 SERPINA3 SERPINB9 SERPINF1 SERPING1 SERTAD2 SETBP1 SFI1 SFXN5 SGCD SGCZ SGIP1 SGSM1 SH2B3 SH2D3C SH3BGRL2 SH3BP2 SH3BP5 SH3RF1 SHANK3 SHC1 SHC2 SHE SIPA1 SIRPA SLC12A2 SLC12A7 SLC18B1 SLC19A2 SLC22A23 SLC22A3 SLC24A1 SLC24A3 SLC25A12 SLC26A5 SLC27A3 SLC2A13 SLC35F6 SLC35G2 SLC38A1 SLC44A2 SLC44A3 SLC49A4 SLC4A7 SLC7A1 SLC7A6 SLC7A8 SLC8A1 SLCO2A1 SLCO2B1 SLF1 SLIT2 SLIT3 SMAD1 SMAD3 SMAD9 SMAGP SMARCD2 SMIM14 SMOC1 SMOC2 SMYD2 SNCA SNCAIP SNCG SNRK SNTB2 SNTG2 SNX25 SOBP SORBS1 SORBS2 SORCS1 SORCS2 SORT1 SOX5 SOX6 SPARC SPARCL1 SPATA6L SPEG SPOCK1 SPON1 SPON2 SPTLC2 SRC SRGAP3 SRPX2 SSH1 SSPN ST3GAL5 ST6GAL1 ST6GALNAC3 STAB1 STAB2 STARD3 STARD8 STAT6 STEAP2 STK24 STK32B STN1 STON1 STON1-GTF2A1L STON2 STOX2 STX3 STX7 STXBP4 STXBP5L STXBP6 SUCO SUGCT SULF1 SULF2 SV2B SVEP1 SVIL SVIP SYN3 SYNE3 SYNPO2 SYT1 SYT17 SYTL4 TACC2 TAGLN TANC1 TANC2 TAOK2 TARBP1 TBC1D8 TBX1 TBX3 TCEAL4 TDRD10 TEAD1 TEAD2 TEAD3 TECPR1 TEK TENT5A TET3 TFEB TFF3 TFPI TGFBR3 TGFBRAP1 THBD THBS1 THSD1 THSD4 TIE1 TIMP3 TIPE1 TIPE3 TJP1 TLE1 TLL1 TLN2 TM4SF1 TMC6 TMEM108 TMEM132C TMEM140 TMEM255B TMEM44 TMEM47 TMEM51 TMEM87B TMTC1 TNFRSF11A TNFRSF14 TNFRSF19 TNIK TNXB TOMM6 TOX2 TPM1 TPM2 TPRG1 TPST2 TRAF5 TRERF1 TRIM24 TRIOBP TRMT9B TRPC6 TSC22D3 TSHZ2 TSPAN11 TSPAN14 TSPAN18 TSPAN5 TSPAN7 TSPAN9 TSPEAR TSPYL2 TTC23 TTF1 TTLL7 TTN TUB TWIST2 TWSG1 TXNL4B TXNRD1 UACA UAP1 UBTD1 UNC5B UNC5C USHBP1 USP13 USP31 USP53 USP54 USP6NL UST UTRN VAV3 VCL VEGFC VIT VOPP1 WARS1 WFS1 WLS XYLT1 YES1 YPEL1 ZBTB16 ZBTB46 ZDHHC14 ZEB2 ZFAND5 ZFHX4 ZNF420 ZNF423 ZNF467 ZNF519 ZNF521 ZNF551 ZNF586 ZNF831 ZNRF3

Column: mmc4.xlsx-Smooth_Muscle_Cell_SN_DEGs-Gene
Genes (836): AASS ABCA10 ABCA5 ABCA6 ABCA8 ABCA9 ABHD5 ABI3BP ABLIM1 ABLIM3 ABR ACKR3 ACOT11 ACSM3 ACSS3 ACTA2 ACTB ACTC1 ACTG2 ACTN1 ACTN4 ADAM19 ADAMTS1 ADAMTS12 ADAMTS15 ADAMTS2 ADAMTS3 ADAMTS5 ADAMTSL1 ADARB1 ADCY2 ADCY3 ADCY5 ADD3 ADGRG4 ADH1B AEBP1 AGBL5 AHR AK4 AKAP1 AKAP6 AKR1C1 ALDH1A1 ALDH1L1 AMOTL1 ANK2 ANK3 ANKFN1 ANKRD29 ANKS1B ANO5 ANTXR1 ANXA1 ANXA2 AOC3 AOX1 APCDD1 APOD ARHGAP26 ARHGAP28 ARHGAP42 ARHGEF10 ARHGEF10L ARHGEF37 ARHGEF9 ARL10 ARL15 ARMC9 ARPC5 ARRDC3 ASAP2 ASAP3 ASB13 ASB2 ASB5 ATL2 ATOH8 ATP1A2 ATP1B1 ATP1B3 ATP2B4 B4GALT1 BACH2 BAG2 BCAT1 BDKRB2 BHMT2 BICC1 BMP5 BMPER BMPR1A C1QTNF7 C1R C1RL C1S C3 C3orf70 C7 C8orf88 CABLES1 CACNA1C CACNA1H CACNA2D1 CACNB2 CACNB4 CACUL1 CADM1 CALCRL CALM1 CAMK2G CAP2 CARMIL1 CASQ2 CASZ1 CATSPERB CAV1 CAV2 CBLB CBR4 CC2D2B CCDC102B CCDC107 CCDC136 CCDC138 CCDC60 CCDC80 CCDC85C CCDC88C CCND2 CD200 CD34 CD44 CDC42EP3 CDIN1 CDKN1C CEBPB CELF2 CFD CFH CFL2 CGNL1 CHIC2 CHRM2 CHRM3 CHSY1 CHSY3 CILP CKB CLDN11 CLIP1 CLMP CLSTN2 CNKSR2 CNKSR3 CNN1 CNTN1 CNTN4 CNTNAP3B COL14A1 COL19A1 COL1A2 COL21A1 COL24A1 COL3A1 COL4A3 COL4A4 COL4A5 COL4A6 COL5A1 COL5A2 COL6A3 COL8A1 COLEC12 CORO1C CPNE8 CPXM2 CREB5 CRISPLD2 CRYBG3 CRYZ CSPG4 CSRP1 CTPS1 CYBRD1 CYP27A1 CYP7B1 CYTH3 DAB2IP DACH1 DAPK3 DCLK1 DCLK2 DCN DCP1B DDIT4 DDR2 DENND2A DEPTOR DES DGKB DGKG DHRS3 DIPK1A DLC1 DMD DNAH14 DNAJC1 DNER DNHD1 DNM1 DNM3 DNTTIP1 DOCK3 DOCK4 DOCK5 DOCK9 DPT DPYSL2 DPYSL3 DSE DSTN DTNA DUSP1 DYNC1I1 DYNC2H1 DYSF EBF1 EDNRA EDNRB EFEMP1 EFNA5 EHBP1L1 ELMO1 ELN EMP1 EMP2 ENAH ENG ENOX1 ENTPD1 ENTREP1 EPB41L2 EPB41L3 EPHA3 EPHA6 EPHA7 EPHB1 EPM2A ERICH1 ESR1 EVC2 EXOC6 EYA4 F3 FAM107A FAM110B FAT3 FAXC FAXDC2 FBLN1 FBLN2 FBLN5 FBN1 FBXL22 FBXO30 FBXO32 FERMT2 FGD4 FGD5 FGF14 FGF7 FGFR2 FHL1 FHOD3 FIBIN FIGN FILIP1 FLNA FLNB FLNC FLRT2 FN1 FNBP1 FNDC3B FOS FRMD3 FSTL1 FZD4 GAB2 GALNT15 GALNT17 GAS1 GAS7 GASK1B GCNT1 GCOM1 GEM GFPT2 GFRA1 GHR GJC1 GKAP1 GLP2R GLUL GNAL GNAO1 GNB4 GPC6 GPI GPX3 GRAMD2B GRIK1 GRIP1 GRK5 GSAP GSN GTSF1 GYG1 HACD1 HIF1A HLA-B HLA-E HMGCLL1 HNMT HPSE2 HS1BP3 HSD17B6 HSPB1 HSPB8 HSPG2 HTRA1 ID1 ID2 ID3 IFI16 IFT81 IGF1 IGF2BP2 IGFBP4 IGFBP5 IGFBP6 IGSF9B IL15RA IL16 IL1R1 IL3RA IL4R IL6ST ILK IMPA2 INKA2 IP6K2 IQCJ-SCHIP1 IQSEC1 IRAK3 ITGA1 ITGA11 ITGA5 ITGA7 ITGB1BP1 ITGB5 ITGBL1 ITIH5 ITPKB ITPR2 JAG1 JAK2 JPH2 JUP KAZN KCNB1 KCND3 KCNMA1 KCNMB1 KCNN2 KCNN3 KCNQ5 KCNT2 KIAA1958 KIF21A KLF13 KLF9 KLHL23 KLHL5 L3MBTL4 LAMA2 LAMA3 LAMA4 LAMB1 LARGE1 LBR LDB2 LDB3 LDLRAD3 LGALS3 LHCGR LHFPL2 LHFPL6 LIMS2 LIPI LITAF LMCD1 LMOD1 LONRF2 LONRF3 LPAR1 LPP LRMDA LRP1 LRRFIP1 LRRK1 LRSAM1 LSAMP LSM11 LTBP1 LTBP4 LUM MACROD2 MAF MAML2 MAN1A1 MAOB MAP3K5 MAP3K8 MAPK4 MAPT MASP1 MAST2 MATN2 MBP MCAM MCTP2 METAP1 MFGE8 MGP MICAL1 MICAL3 MICALL1 MID1 MMP14 MMP16 MMP2 MOB3B MPP7 MRC2 MRGPRF MROH7 MRPS6 MSR1 MSRB3 MTCL1 MUSK MXRA8 MYH11 MYL6 MYL9 MYLK MYO10 MYO1B MYO1D MYOC MYOCD MYOM1 NADK2 NALF1 NAMPT NBEA NCKAP1L NCOA7 NCS1 NDE1 NDRG1 NECAB1 NEK10 NEURL1 NEURL1B NEXN NFASC NFIL3 NFKBIA NFKBIZ NHSL1 NIBAN1 NID2 NIPAL2 NLRP1 NNMT NOVA1 NOX4 NR2F2 NR4A1 NRP1 NRP2 NSD2 NT5DC3 NTNG1 OAF OLFML2A OPHN1 OSBPL10 OSBPL9 P2RX1 P3H2 PAG1 PALLD PALM PALM2AKAP2 PAMR1 PAPSS2 PARM1 PARP1 PARVA PAWR PCDH7 PCNX2 PCOLCE2 PCP4 PCSK5 PDE10A PDE1B PDE1C PDE3A PDE4D PDE5A PDE9A PDGFD PDGFRA PDGFRB PDLIM1 PDLIM3 PDLIM5 PDLIM7 PDPN PDZD2 PELI1 PER3 PFKP PGAP1 PGM5 PGR PHLDB1 PI15 PID1 PIK3R1 PIPOX PITX2 PKD2L2 PLA2G4A PLAGL1 PLCB4 PLCD4 PLCE1 PLCL1 PLCL2 PLCXD3 PLD1 PLEKHA6 PLEKHG1 PLEKHG3 PLEKHO1 PLPP3 PLSCR1 PLXDC2 PLXNA2 PODN PPARG PPARGC1B PPFIA2 PPFIBP1 PPL PPP1R12A PPP1R12B PPP1R14A PPP1R3B PPP2R2B PPP2R3A PREX2 PRICKLE1 PRKACB PRKAR2B PRKCB PRR16 PRRX1 PRSS23 PRUNE2 PSD PTCH1 PTCHD1 PTEN PTGIS PTGR1 PTGS1 PTPRD PTPRF PTPRG PTPRS PXK PYGB QSOX1 RAB23 RAB8B RAB9B RADIL RAI2 RALGPS1 RALGPS2 RAMP1 RANBP3L RAP1A RAPGEF4 RARB RASA3 RASSF3 RASSF4 RBFOX3 RBMS1 RBMS3 RBPMS2 RDH11 REEP1 REPS1 RFTN1 RFTN2 RGS2 RHOBTB3 RHOJ RIC3 RIN2 RIPOR3 RNF144A RNF150 RNF152 RNF180 ROR2 RORA RPGR RPS6KA2 RPS6KA5 RUNX1 RUNX2 RUSC2 RYR2 RYR3 SACS SAMHD1 SASH1 SAT1 SAXO6 SBSPON SCARA5 SCN7A SDC4 SDCBP SDK1 SEL1L3 SELENOP SEMA3A SEMA3C SEMA5A SEMA6A SEPTIN11 SERPINA3 SERPINF1 SERPING1 SESN3 SFRP2 SFT2D2 SGCZ SH3BP5 SH3KBP1 SH3RF3 SHANK2 SHISAL1 SHROOM3 SHTN1 SINHCAF SKIL SLC16A1 SLC19A2 SLC1A1 SLC22A15 SLC25A4 SLC2A12 SLC2A13 SLC2A4 SLC2A8 SLC38A2 SLC44A1 SLC5A3 SLC7A1 SLC7A2 SLC8A1 SLC9A9 SLCO3A1 SLIT2 SLMAP SMAD3 SMPDL3A SMTN SNED1 SNX27 SORBS1 SORBS2 SORCS1 SORCS2 SORT1 SOX13 SOX5 SOX6 SPARC SPATA6 SPATS2L SPEG SPINT2 SPOCK1 SPON2 SPOP SPRED1 SPRED2 SPRY1 SPRY2 SPSB1 SPTBN1 SRGAP1 SRGAP2 SRPX SRPX2 ST3GAL5 STAB2 STAC STAMBPL1 STEAP2 STK17B STK33 STON1 STON1-GTF2A1L STOX2 STXBP4 STXBP5L SUCLG1 SULF1 SVEP1 SVIL SYNE2 SYNM SYNPO2 SYT1 SYTL4 TACC2 TAFA2 TAGLN TBC1D1 TBC1D16 TBC1D2B TBC1D4 TBX20 TC2N TCEA3 TCF4 TCF7L1 TDRP TEAD3 TES TFPI TGFB1I1 TGFBR2 THBS1 THBS2 TIMP1 TIMP3 TLE1 TLN2 TMEFF2 TMEM108 TMEM132C TMEM45A TMT1A TNC TNS1 TNS2 TNXB TOM1L1 TOX2 TPCN1 TPD52L1 TPM1 TPM2 TPM4 TPRG1 TRABD2B TRAF5 TRAPPC2 TRHDE TSC22D1 TSC22D3 TSHZ2 TSPAN15 TSPAN2 TSPAN4 TSPAN9 TTLL7 TWIST2 TXNRD1 UACA UAP1 USP53 UST UTRN VASP VCAN VCL VEGFC VGLL3 VIM VIPR2 VIT VWA1 WASF1 WDFY2 WFDC1 WFDC2 WFDC3 WLS WWC2 XAF1 ZDHHC14 ZEB2 ZFP36L2 ZNF331 ZNF385B ZNF423 ZNF519 ZNF521 ZNF618 ZNF846

Column: mmc4.xlsx-VSMC_SN_DEGs-Gene
Genes (484): A2M ABCA6 ABCA8 ABCA9 ABCC4 ABHD2 ABHD5 ABI3BP ABLIM1 ACSM3 ACTA2 ACTN4 ADAMTS10 ADCY3 ADCY5 ADCY6 ADD3 ADGRB3 ADGRD1 ADGRF5 ADGRL3 ADH1B ADIRF ADRA2A AFDN AKAP6 ALPK3 AMIGO2 ANGPT2 ANKRD28 ANO1 ANO3 ANTXR2 AOX1 APOLD1 AR ARHGAP15 ARHGAP17 ARHGAP42 ARHGEF10L ARHGEF17 ARHGEF7 ASAP3 ATP10A ATP1B3 AXL B3GALNT2 BACH2 BCAM BCAT1 BCL9L BGN BICC1 BNC2 BOC C11orf96 C1QTNF1 C1QTNF7 C1orf198 C1orf21 C3 C7 CACNA1A CACNA1C CACNA1H CACNA2D3 CAP2 CASP9 CATSPERB CAV2 CBL CBLB CCDC102B CCDC107 CCDC3 CCDC69 CCN1 CDH11 CDH13 CDH6 CDKN1A CELF2 CFD CFH CHPT1 CHRM2 CHRM3 CILP CLMN CLMP CLTCL1 CNN2 CNTN1 CNTN3 COL18A1 COL24A1 COL25A1 COL27A1 COL4A3 COL4A4 COL8A1 COLEC12 CPE CPM CPT1A CREB3L2 CRIM1 CRIP1 CRY1 CRYBG3 CSDC2 CSPG4 CSRP2 CTNNA3 DAAM2 DACH2 DAPK1 DCN DDR2 DENND2A DENND3 DGKB DGKD DGKG DGKH DOCK10 DOCK8 DPT DPY19L2 EDIL3 EDNRA EFEMP1 EFHD1 EFNA5 EHD1 EHD2 ELMO1 ENAH ENPEP EPAS1 EPHA6 EPHA7 ERBB4 ESAM ESYT2 ETV6 FADS2 FAM107B FAM110B FAM114A1 FAT4 FAXDC2 FBLIM1 FBLN1 FBLN2 FBLN5 FBN1 FCHSD2 FGD4 FHL5 FLRT2 FMNL2 FOXO1 FOXP2 FRAS1 FRK FRMD3 FRMD4A FRY FRZB FYN GADD45B GALNT10 GALNT15 GAS1 GAS7 GFRA1 GHR GLP2R GPR176 GPR20 GPRC5C GRB10 GRIP2 GRK3 GUCY1A1 GUCY1A2 GUCY1B1 GXYLT2 HES4 HEYL HIP1 HIPK2 HLF HMCN2 HS6ST3 HSD17B11 HSPB7 ICA1L ID3 ID4 IGF1 IL15RA IL16 IL1RAPL1 IL33 IL6R INF2 INPP4B INPP5A IQCJ-SCHIP1 IRAG1 ITGA3 ITGA7 ITGB8 ITIH4 JAG1 JPH2 JUNB KALRN KAZN KCNAB1 KCTD3 KIRREL1 KLHL23 L3MBTL4 LAMA2 LAMA3 LAMA5 LASP1 LBH LCLAT1 LDB2 LDB3 LGI4 LMO3 LPAR1 LRFN5 LRRC8B LSAMP MACROD2 MAFF MAMDC2 MAN1A1 MAP2 MAP3K5 MARK1 MATN2 MCAM MCC MEOX2 MERTK MGST1 MICAL2 MID1 MMP16 MMP2 MOB2 MPPED2 MSR1 MT2A MTHFD1L MTHFD2 MTSS1 MUSK MUSTN1 MYO10 MYO1B MYO1D MYO1E MYOC MYOCD MYOM1 NAV1 NAV3 NBEAL1 NCAM1 NCKAP1L NCOA7 NEDD4L NEGR1 NEURL1B NFASC NKD1 NMNAT2 NOTCH3 NOVA1 NPNT NR2F2 NR4A1 NR4A2 NR4A3 NRP1 NRP2 NTF3 NTN4 NTRK2 NTRK3 NUDT4 OCA2 ODF2L OPHN1 PACSIN2 PAG1 PALM2AKAP2 PAMR1 PARM1 PCDH7 PCED1B PCNX2 PCOLCE2 PCP4 PCSK5 PDE3A PDE3B PDE4C PDE4D PDE4DIP PDE7B PDE8B PDGFA PDGFRA PDGFRB PDLIM3 PDPN PEAR1 PICALM PID1 PIK3R1 PIP5K1B PLCE1 PLEKHG3 PLN PLS3 PLXDC2 PLXND1 PMEPA1 PNPLA7 PODN PPARG PPFIA2 PPFIBP2 PPP1R12C PPP1R14A PRDM16 PRDM6 PREX2 PRKAA2 PRMT9 PTGFR PTGIS PTGS1 PTH1R PTP4A3 QSOX1 RAB20 RAI2 RAPGEF2 RAPGEF5 RARRES1 RASAL2 RASGRP2 RASL12 RBFOX3 RBM24 RCAN2 RCBTB1 RCSD1 RERG RGL3 RGS5 RGS6 RNF152 ROCK1 ROR2 RORA RRAD RYR2 SCARA5 SCN3A SCN7A SDC2 SEMA3A SEMA3C SEMA3E SERPINF1 SFMBT2 SGCZ SGIP1 SH3D19 SH3RF3 SIPA1L1 SLC25A25 SLC25A4 SLC2A13 SLC35F1 SLC38A1 SLC38A11 SLC6A1 SLC7A2 SLC8B1 SLC9A9 SLCO3A1 SLIT2 SMARCD3 SMIM12 SMIM3 SNED1 SNTB1 SORBS2 SORBS3 SORCS1 SORT1 SOX6 SPATA6 SPECC1 SPOCK1 SPON1 SPON2 SRPX SRPX2 ST3GAL5 ST8SIA1 STARD4 STEAP4 STK38L STUM STXBP6 SUCO SUSD1 SUSD5 SVEP1 SYNE2 SYNPO SYTL2 SYTL4 TACC1 TAGLN TASP1 TBC1D1 TBX2 TC2N TENM3 TENT5A TGFB3 TGFBR2 TGFBR3 TGM2 THSD7A TINAGL1 TLN2 TMEM184B TMEM38B TMEM51 TMTC2 TNFRSF19 TOB1 TOB2 TP53I11 TPM4 TPST1 TRAK1 TRPC4 TRPC6 TSC22D1 TSHZ2 TTLL7 TUSC3 TWIST2 TXNRD1 UBA2 UNC13B USP2 UST VASN VIT WFDC1 WNK2 WTIP XKR6 ZBTB7C ZFHX3 ZFP36L2 ZNF521

Column: mmc5.xlsx-Basal_SC_DEGs-Gene
Genes (278): ABCC4 ABCG1 ACOXL ACSM6 ADORA2B AKAP12 ALDH1A3 ANKAR ANKRD37 ATOH8 ATP2B4 ATP8A1 BANK1 BCAR3 BCL10 BCL3 BHMT BMAL2 BOLA1 C11orf91 C6orf141 CCL15 CCL20 CCNO CD96 CDC42EP2 CDCP1 CDH23 CEACAM1 CECR2 CEP295 CERS4 CFAP161 CFAP44 CFAP96 CLCA2 CMYA5 CNTN3 CORO1C COXFA4L3 CRISPLD2 CROCC CRTAC1 CWH43 CXCL1 CXCL8 CYP27A1 CYP4F22 DAB1 DAB2 DACH2 DARS2 DCUN1D3 DDIT4 DHRS2 DHX57 DLC1 DMXL2 DOCK4 DPP10 DSC2 DSC3 DSG3 DUSP2 DUSP5 DUSP7 EEF1A2 EEIG2 EGFR EGR3 ELF5 ELK3 ELOVL7 ENGASE ENTPD5 ENTPD7 EPB41L3 EPHB3 ERN2 ERP27 EXT1 F3 FABP6 FAM110C FBXW8 FERMT2 FGD3 FGFBP1 FHIP2B FOS FRMD3 FRMD6 FRMPD4 FSIP2 FUOM FUT9 GADD45G GALM GARNL3 GATA2 GDPD3 GIPR GJB3 GJB4 GOLGA8A GPCPD1 GPR153 GSTM1 H1-4 H2AC6 H2BC15 H2BC5 H3C12 HAS2 HBB HBEGF HCAR3 HILPDA HMGA1 HMGCS2 HOPX HRH1 ID1 ID2 ID3 IGF2BP2 IKZF3 IQCH ISG20 ITGA2 KDM6B KIAA0040 KIF5C KIFC2 KRT16 KRT17 KRT23 KRT5 KSR2 LAMB1 LAMC2 LCN2 LDLR LEAP2 LRRC23 LURAP1L MAGI2 MDFIC MFHAS1 MGP MMRN2 MRNIP MSMB MTCL1 MUC15 MVB12B MYADM MYC NALF1 NFE2L3 NOTCH2NLC NR1D1 NRARP NTN1 NTN4 NUP210L OAF PALLD PALM3 PAN2 PAQR8 PDE3B PDE4C PDE7B PHGR1 PHLDA1 PHLDA2 PIGR PKHD1 PLA2G2F PLA2R1 PLAT PLAU PLAUR PLCG2 PLCH1 PLEKHG2 PLEKHH1 PLEKHN1 PMEPA1 POLG2 PPM1H PPP1R36 PPP1R3C PPP1R9A PPP2R2B PRDM1 PRSS22 PSCA PTGS2 PTK2B PTPRQ PVALB QPCT RAB26 RARRES1 RCOR3 RECQL5 REEP6 RHEX RNF39 RPS6KC1 SAMD4A SAMTOR SCGB3A1 SCUBE2 SEL1L3 SEMA6A SEMA6D SERPINB5 SERPINE1 SFN SHROOM1 SIDT1 SKAP1 SLC10A1 SLC26A5 SLC29A3 SLC35F2 SLC46A2 SLITRK6 SMAD3 SMIM5 SNAI2 SNX31 SORBS2 SPINK1 SRF STK17A STK32A STRADA SUFU SULT1A1 SYNE1 SYTL3 TARBP1 TBX2 TESC TFF1 TIAM1 TICAM1 TM4SF1 TM7SF2 TMCC3 TMEM184A TMEM223 TMEM97 TNFAIP3 TNFRSF12A TNNI2 TRERF1 TSPAN8 TTC21A TTC7B TTC8 TULP2 TXNRD1 UPK1A UPK1B UPK2 UPK3A UPK3B ZFYVE9 ZNF439 ZNF69 ZNF737 ZNF844 ZNF888
